Paper: PMC13572015
Source: Rummagene, which extracts columns of genes from supplementary tables. Genes are given as human symbols even where the study used another organism, and not in the table's order.

Column: mmc2.xlsx-Table_S1-Supplementary_Table_S1_Primer_sequences_used_for_qRT-PCR
Genes (11): HACD2 GPAM PLB1 GAPDH SLC36A4 MLYCD ELOVL6 GSTA2 FADS6 ADSS2 PFKFB3

Column: mmc2.xlsx-Table_S3-Unnamed_11
Genes (482): GNG3 PXMP2 GDF11 LIPG ULBP3 STK32A LYRM1 NEIL3 DDAH1 FMN1 CCDC146 SHC2 CHRDL2 OXCT1 GALNT17 MOV10L1 TFPI2 THOC7 ARRDC3 KCNQ5 PDP2 PARS2 ASPN FKBP14 ZNF385C HR MAGIX NOD2 DYNC1I1 SLC36A4 COL23A1 RGS16 RPUSD3 SLITRK2 LRFN4 PTGR1 BAG1 ADAMTSL1 ADSS2 GBP1 ZNF260 TNFAIP6 HEY2 RSPO3 GPA33 TRMT10B LDHB ODC1 PRND XKR5 TES IGFBP2 LIG4 SLC3A2 KLRB1 EHF STEAP3 MED7 CA3 CCN5 SLC39A2 LGI4 ATP10B FOXO6 FGF2 NTRK3 RAB40B PKHD1 PER3 MYL3 STAT4 PTPN3 TMEM176B PLCH1 DZIP3 PLN HPDL GCNT1 ARPP19 MRGPRF LONRF2 HBA1 KCTD19 CFI GEN1 ITGB8 FADS6 SFRP2 LMTK3 PPIE FAIM2 ABCB11 TECRL ALDH6A1 HSPA2 KIF5C LRRC38 ROPN1L DDX4 KCNA5 ILDR2 HRH1 TTC21B RNASEH2A GSTK1 TAFA3 SPATA16 PPIL4 ABHD10 P3H2 ACVR1C AKAP9 HS6ST2 CSMD2 SIM1 ARG2 SATB2 PAQR5 ALPL RAB27A TLE1 EEF1A1 WWC1 MICAL2 GSTM2 EXOC6 LRRN1 ENTPD2 GCNT4 LOXHD1 RBM43 ARHGAP36 TAL2 TFCP2L1 CCDC42 DSC2 ABTB3 CIB2 CD6 MYL2 PYGO1 TLR3 BLM SLC26A2 NR1D1 CAPS2 H4C4 STAG3 TUBA3E IGSF9B VGLL2 PMPCB CPXM1 TMEM98 CRISP2 PMS1 FRAS1 EFNA4 SLC16A6 TNFRSF6B GCSAML SPOCK1 ZDHHC23 SLC7A8 VEGFD SLC5A3 KCNC3 INHA SMCO4 CHST4 CALR3 SYTL3 GLB1L2 TDRD9 ZNF382 TYRP1 TEX15 ADAM2 SCN2A SSC4D CDH2 VNN1 TSNAXIP1 SHCBP1L WDR87 MCHR1 GSAP ASAP1 EFEMP1 PGBD5 ESM1 BANK1 MROH2B SLC6A16 PLB1 ACKR1 PPM1K ENHO RCAN2 RGS1 RIF1 CERS6 ADAMTS3 ZNF432 RFLNA ACSM2B FBN3 DRAM1 HDGFL1 ITGAM PLA2G12A IP6K3 PROM1 PLAUR RBM18 SIDT1 MLYCD CAB39L IL33 SEPTIN1 SLFN11 HCST MELK STEAP4 PPP1R15A MYOZ2 CCDC88A GRM4 ADGRL1 SNED1 SHD FAM229B TRIM63 DTX3L COL4A2 ABHD18 CITED2 MAT2B GK5 RYR3 KCNJ2 SYT15B PCK1 MASP1 RPLP2 GEM DNAI3 ROBO3 TSPAN14 FBXO4 BMPER CD99 CD3G EIF4EBP2 BHLHE22 KPNA5 LPAR6 ZRANB2 COX7B2 CD36 CLGN ADAMTS6 TTC23L ZWINT GPR176 FAM209A IMMP2L RANGRF EFHC1 ELOVL6 BHMT2 APOA1 ENTPD8 MAPK4 CLK1 LOXL4 CD8A B3GALT1 ENTREP3 HHIP PTGFR CEP290 ABCA2 OPRD1 ACKR4 CXCL12 RPL15 SLCO5A1 COL1A1 CDK14 MYLK4 HAS2 COLEC10 TUT4 USP43 GPR35 ZNF114 ADA PHF7 ADTRP RPL23A RAI14 SFR1 RPL35 IKZF3 KCND3 AKAP4 PFKFB3 USH2A NOX4 RBM34 ACSBG2 TPO ZNF599 PKP2 SIM2 KLB PATL2 ZNF660 DIPK1C C8A RXFP2 GPR174 SLC43A2 SPINK4 CCDC198 FAM241A TNFSF10 DPY19L3 SGO2 KIRREL3 FLRT3 CACNA2D3 OR51E1 CLIC2 CHIA SP140L GIMAP4 TGM3 FOXO1 PITPNM1 GNG2 ECM2 TPPP2 TNP1 IFI16 DPT DENND2D CHRND MTURN DNAI7 F9 MUSK PALMD ANTXRL MYL4 LRFN1 CRTAC1 CRTAM CRYBG1 C5 PCBD1 GLG1 SFRP4 SYT1 SRRM4 MYL6B KANSL1L PIWIL1 FAM222A CYP19A1 FSIP2 ACSM3 RADX CADPS RBPJ CYSLTR1 MFAP5 EPCAM CPZ NME4 PCDHGA2 IFNAR2 AFF3 C1QTNF3 FAM13C HPD AARD LRTM3 SWI5 LTF GBP5 FGFR2 FABP1 QRSL1 CMYA5 ARID5B TCHH GIPC2 STK33 HMMR RIMS2 KCNG4 CPAMD8 ACP5 SPARC PRDM5 APOA2 HACD2 NCALD AMIGO3 PNRC2 SCAMP5 UGDH ADAMTSL5 SLC6A19 GSTA2 ERCC6 SRFBP1 MEOX1 IDO1 TRPC1 NOVA1 CD52 WNT16 REP15 PADI2 C5AR2 EPDR1 COL11A2 SPP1 MYL12B ALDH1A3 EDN1 LEKR1 ARHGAP23 DECR1 PIERCE1 FBP1 UNC80 GPAM KIF27 CNGA3 MANEAL THBS4 SAA2 PIR HRH4 CFAP70 MCF2L2 SLAMF9 CXCL9 FSD1L ESRRB ZBTB25 METTL21C UGT1A1 EPB41L4B ZNF566 CPAP CLEC4G TRNP1 DKK2 AP5M1 ZNF19 MRPS6 PURA LRRN3 GYS2 NKAIN3 SNX4 MYH7B B4GALNT2 PPP1R3E ZBED3 FOXN2 PTRHD1 GINS1 DOK6 PIERCE2 PENK EXPH5

Column: mmc2.xlsx-Table_S7-Unnamed_3
Genes (467): HRH4 PLN PFKFB3 ITGAM C5AR2 CACNA2D3 ROPN1L B4GALNT2 ACSM3 TTC21B LTF GINS1 TECRL ENTPD8 HSPA2 FAM229B TNFSF10 PIERCE2 ALPL TEX15 TPPP2 GEM CD8A RPL35 UGT1A1 ZNF19 TLE1 PNRC2 FBN3 CXCL12 ANTXRL GPAM NTRK3 LOXL4 PADI2 F9 SHD PRND MCHR1 SCN2A ADTRP KLRB1 RADX SYT1 PLCH1 LRFN1 CYP19A1 VEGFD TNFRSF6B ITGB8 SRRM4 RANGRF LRRN3 RNASEH2A PPP1R3E LGI4 HHIP GBP5 RBM18 CMYA5 MYL3 GCSAML KCNA5 BANK1 KIF5C DECR1 HACD2 USH2A CNGA3 HPDL ELOVL6 ADAM2 GCNT1 SLC6A16 EDN1 ACSBG2 IGFBP2 TUT4 BMPER FABP1 ARG2 PENK HRH1 MAT2B ACKR4 PIERCE1 RAB40B SLCO5A1 PURA SATB2 CA3 AFF3 KCNQ5 CHRDL2 TDRD9 FKBP14 SEPTIN1 ADAMTSL1 RPL23A MYL2 CCDC198 C1QTNF3 KIF27 CCN5 CD99 SP140L MRGPRF MOV10L1 FAM209A CAPS2 PTGR1 KCND3 RBPJ KPNA5 ILDR2 HAS2 P3H2 CD6 CAB39L PCDHGA2 FAIM2 SYTL3 CCDC146 GIMAP4 PTRHD1 RIMS2 KCNG4 USP43 PYGO1 GCNT4 FSIP2 HPD DOK6 LYRM1 ACP5 SIM2 GRM4 LONRF2 KCTD19 CDK14 MYOZ2 IL33 ENTPD2 GSAP RPL15 PLB1 FOXN2 TAL2 BHLHE22 ADSS2 MLYCD GK5 FLRT3 ZRANB2 FBP1 MANEAL SLC6A19 THBS4 CYSLTR1 ASAP1 CERS6 GPR176 QRSL1 TGM3 MUSK PTGFR AMIGO3 TTC23L CHIA CD3G TNFAIP6 SFRP4 DTX3L LRRN1 ADGRL1 TRMT10B WWC1 FAM13C ACSM2B TRPC1 DPT PMPCB TAFA3 COX7B2 HS6ST2 RAI14 NCALD SHC2 DRAM1 TLR3 EXPH5 AKAP4 KCNC3 RBM43 CSMD2 BHMT2 OR51E1 ZNF382 TRIM63 ABCA2 FBXO4 MCF2L2 APOA1 PROM1 HEY2 CPAMD8 LEKR1 MTURN DIPK1C PLAUR SIM1 MYLK4 CLK1 ZNF114 CRTAC1 MEOX1 KIRREL3 ABTB3 NEIL3 ALDH1A3 ADA SFRP2 GPR35 DDAH1 LPAR6 CLGN GALNT17 HCST GNG3 NKAIN3 RPUSD3 GBP1 EFNA4 CPXM1 ESM1 AKAP9 CCDC88A CLEC4G ARRDC3 SSC4D RSPO3 DNAI7 PER3 SLFN11 IKZF3 CFAP70 ENTREP3 EPB41L4B BLM MYL12B RBM34 IMMP2L ARID5B SLC3A2 HR LDHB SCAMP5 ATP10B SLITRK2 GPR174 TRNP1 BAG1 PIWIL1 LOXHD1 ASPN OXCT1 LMTK3 STEAP4 WDR87 GIPC2 ECM2 RCAN2 PTPN3 RYR3 NR1D1 MASP1 ENHO ZNF432 TUBA3E ZNF660 KLB EXOC6 PKP2 MYH7B PPIL4 FADS6 ZDHHC23 CLIC2 ZNF599 RXFP2 FSD1L ZNF260 FOXO6 FGF2 CITED2 EIF4EBP2 SFR1 ZWINT APOA2 FRAS1 CHRND SPOCK1 SLC16A6 ESRRB GSTM2 CDH2 RAB27A TMEM98 RPLP2 PPM1K SLC36A4 GSTA2 PITPNM1 TCHH GNG2 MED7 CD52 CRTAM PMS1 NOVA1 FMN1 COL4A2 VGLL2 ARPP19 ADAMTSL5 IGSF9B SGO2 DYNC1I1 PATL2 MROH2B WNT16 ZBED3 EPDR1 CHST4 EEF1A1 ABCB11 TFPI2 SIDT1 SRFBP1 MICAL2 CPAP SLC39A2 AP5M1 SLAMF9 ACVR1C EFEMP1 PHF7 CRISP2 TFCP2L1 CADPS NOX4 GLB1L2 SLC43A2 LIG4 ADAMTS3 ODC1 PARS2 GPA33 SAA2 ROBO3 TNP1 CRYBG1 TPO NME4 TSNAXIP1 GSTK1 PCK1 CFI HBA1 CPZ DZIP3 FAM241A EHF GYS2 VNN1 PDP2 CEP290 ERCC6 SHCBP1L CALR3 C8A H4C4 SLC7A8 KCNJ2 RIF1 METTL21C MAGIX LRTM3 COL23A1 CIB2 UNC80 C5 PAQR5 SMCO4 LRRC38 MAPK4 MYL4 PRDM5 ZNF385C MYL6B PPP1R15A PXMP2 EPCAM GDF11 RFLNA SLC5A3 MRPS6 FAM222A CCDC42 ABHD10 IP6K3 ALDH6A1 IFI16 MELK SPINK4 STK32A PALMD COL1A1 SPP1 SWI5 B3GALT1 REP15 TSPAN14 AARD PGBD5 STAG3 FOXO1 HMMR STK33 PKHD1 ZBTB25 GEN1 ACKR1 ADAMTS6 CD36 DENND2D COLEC10 GLG1 TMEM176B RGS1 SNX4 STAT4 ULBP3 FGFR2 NOD2 LIPG IDO1 THOC7 SPATA16 PIR HDGFL1 DNAI3 TYRP1 CXCL9 MFAP5 IFNAR2 DPY19L3 ZNF566 DSC2 KANSL1L DKK2 DDX4 XKR5 OPRD1 TES PLA2G12A ABHD18

Column: mmc2.xlsx-Table_S10-Unnamed_12
Genes (383): SLF1 KCTD6 AGBL3 PTK2 CCDC18 EXOC6B CDC123 MCU MYBPC1 TTN ITGA4 RAB3IP UBR1 RAB5C CAND1 LNX1 LSM14A TAGLN CABIN1 BRCC3 XPO4 RIMS2 RBM20 LAMA4 PPIG RCBTB2 FREM1 LDB3 MAP3K1 CCSAP MPDZ NAPEPLD SLC30A9 CSDE1 SEMA4B FBXO4 SLC43A2 STRN3 ZBTB49 ERBIN STAU1 SGIP1 AP1AR ATP9A NRG4 AATF TRPC1 MLH1 PHIP PDLIM3 AGO2 LRRFIP1 ERCC4 NSMCE2 CRTC2 MAP2K4 LCOR TBC1D12 DIP2B ASH1L SPICE1 SYNE1 NOL12 NUP153 POLA1 RELL1 MBD2 DTWD1 NRDC VPS35L NAA16 ARMC8 KBTBD12 PYGM TAPT1 PTCD3 ADGRL4 MYH6 PLCL1 UBN2 VPS50 PHF20 TRIO RAB12 DCTN5 TAF15 TRMT11 MVB12B NR1D2 MIPOL1 AGAP1 NRCAM UBR3 PACS1 MICAL2 ITPR1 REPS2 KLHL2 STAM2 NEB ENG TRDMT1 ZNF644 SNX4 GALNT1 RBM26 MED7 ORC2 ADAMTS20 ADGRA3 GPBP1L1 FOXJ2 SLC25A40 DENND5B TASOR2 TMEM165 MYOM1 EXOC6 SVIL SMG1 PNPLA4 HYCC1 PDE4DIP BMP5 ELP1 KLF9 FOXJ3 FBXO33 SESTD1 RPS27L SCAF8 PTPRA UTP6 SLC9A2 ANKRD23 ASAP2 RYR1 CEP85L DOCK10 SLC41A2 ITGB3BP NSF SCP2 TLK2 FER RHEB PLEKHH2 ZRANB1 CLEC2D AK8 PARP8 PAQR3 RAB23 EXT1 IL17RD PARVB CCDC149 TC2N CATSPERG SMAD1 SACM1L CDS1 MIER1 TNNI2 ADD1 DECR1 GPAM GIGYF2 KANSL1L CREBRF KLHL20 DCAF10 PRKN DIS3L2 IMMP1L COG3 COIL DENND6A WDR37 COL5A3 ANKRD50 ZNF438 SEMA3C CFL2 CPEB4 GUCY1B1 SSR3 TAOK2 TUBG1 HERC3 SRFBP1 VPS13A ABCA6 CARM1 KPNA1 POLH RIF1 AADAT MKLN1 ELMOD3 TUT4 EEF2K SKIC3 RHBDD3 SART3 OBSCN LCK TRDN TIAM2 TP53BP1 C4A CLIP1 ANKRD13B VPS13B BLOC1S6 MTMR10 ZNF512 TYK2 MICAL3 ATL3 EEPD1 PIGN HELQ BPNT1 MARCHF8 WDR33 RASGRF2 RESF1 ITM2B NDUFS1 PLEKHA8 IFI44 UTRN TECRL ORC3 LDB2 RBM33 EIPR1 MBNL2 HERC1 TMEM168 LRP5 IBTK MYH10 TRPC4 MEF2D RALGAPA1 RBFOX1 YAF2 METAP1D NAA35 PPHLN1 EYA4 MYH1 TAOK1 ATXN10 STPG4 CHD2 ANXA3 ARID5B EFR3A MAEA TBC1D23 SVEP1 CFH VPS13C LRBA SOX6 SMYD3 TBCE EPDR1 PSMB1 PDE5A ADGRL3 RCOR1 UBE2D1 MAPK8 KIAA1328 NCOA1 ANKRD16 NAF1 TGFBR3 AKAP7 SLC35F5 IGF2R LARGE1 KANK1 CCPG1 DICER1 PPEF1 CSGALNACT2 CEACAM20 MAP2K5 SPTB SENP7 EML1 TNXB ZC3H13 USP13 KDM2A UBE2D2 ERGIC1 ULK2 NMD3 AOX1 QKI TBC1D19 LACC1 PREX2 TACC2 CWF19L1 PIAS1 ZCCHC2 ARFGEF1 NBEAL1 TMEM117 WDR7 UBE2H THRB PTGR2 UQCC1 KCNS3 LRRC69 FOXP1 MBTPS2 NAALADL2 UBE3C ABCA1 PHKA1 TMEM184C VIRMA FNDC3B ACAP2 FHIP1A WIPI2 TFDP2 MEMO1 ZDHHC20 GBP5 TNRC6B CEMIP2 ACVR1 ZNF385B EDEM3 LNPK HSPA4 DOCK7 KCTD16 STXBP3 PIK3R4 DENND5A SORT1 CCNC NTMT2 CLEC16A PPP3CA SAR1B ECPAS MED13L L2HGDH ANO5 CLOCK ENPP1 KIF27 ARFIP1 CSNK2A1 FAM193A CEP70 MYO10 UBA6 DHTKD1 FGD4 TPM1 ATP2A1 RPP30 PKN2 RNF38 DBF4 EFCAB14 ANLN LONRF2 TBC1D30 CEP89

Column: mmc2.xlsx-Table_S15-Unnamed_7
Genes (314): ASAP1 EDN1 SLITRK2 NKAIN3 KCND3 THOC7 MAPK4 IGSF9B AARD ZC3H12A EXOC6 BMP1 MYLK4 RPL15 STK33 GPA33 FRAS1 PLN CRISPLD2 NTRK3 EXPH5 PATL2 OXLD1 PARS2 ITGB8 LIG4 KLRB1 KCNQ5 TAFA3 DCTN5 EEF1A1 COLEC10 HSPG2 ADAMTS3 ADAMTSL5 RXFP2 METTL21C SYT15B LRRC30 ARHGAP36 PDP2 PTPN3 ZNF260 PHKG1 FOXN2 DYNC1I1 MCHR1 ETS2 GINS1 ZNF382 SWI5 IVD FBXO4 CLIC2 SLC39A2 KPNA5 RBM18 GCNT4 PER1 ZDHHC14 ERCC6 HAS2 PTGR1 FGF2 CPAMD8 CYP19A1 TPPP2 FSCN1 MSRB1 BHMT2 GPR35 PPIE TCF15 XIRP1 GRM4 LYRM1 KIRREL3 TLE1 ASCC1 AMIGO3 SEMA6B RPUSD3 KCNG4 PIWIL1 CHRND CCDC198 ALDH6A1 MOV10L1 PLA2G12A TSNAXIP1 NCALD PPM1K PYGO1 ZNF865 XKR5 RIPOR3 CAPS2 AFF3 SMPD1 ACVR1C FKBP14 KCNA5 GLG1 ABTB3 CITED2 IFI16 KLHL30 GAS2L1 COX15 SHC2 PRKAG3 PLCH1 VEGFD PTGFR KIF5C USH2A CNGA3 ZNF19 B4GALNT2 ZBED3 ARRDC3 ABCB9 WDR83OS ARID5B SPON1 ZBTB37 TMEM233 CLGN PNRC2 LOXL4 KIF27 LRRN1 EPHB4 AKIP1 RBPJ CCN5 SIM2 GPC1 PIERCE1 UROS TNS1 FAIM2 TNFSF10 SYT1 SLC16A6 DAPK2 CSMD2 SCAMP5 GSTM2 FMN1 FAM222A ARPP19 PHOSPHO1 PPP1R3E PRDM5 B3GALT1 SNX4 GNG3 CYSLTR1 RGS16 ALDH1A3 BMPER CAB39L TRPC1 MICAL2 EIF4EBP2 ULK1 SLCO5A1 IFT122 BHLHE22 VASH1 PRND ADSS2 NTN1 ELOVL6 IKZF3 ZNF566 TES PADI2 DDAH1 CD82 MUSK SLC7A8 KDELR1 TFCP2L1 TCHH GPR176 COL23A1 ENHO SLC26A2 DOK6 ILDR2 FSD1L TAL2 ZNF385C FKBP5 NOVA1 GEN1 PITPNM1 IMMP2L ZNF660 PTRHD1 NME4 MEOX1 GLB1L2 AP5M1 PAQR5 FAM13C PER3 SP140L SLC43A2 GCSAML KCNJ2 CD99 STEAP3 PGBD5 KLF10 CRYBG1 DELE1 MTURN GK5 DDX4 DGKQ DSC2 RPL35 ZDHHC23 GADD45B CD36 MASP1 PFKFB3 SPOCK2 VOPP1 SLC36A4 NOX4 WWC1 GALNT17 ROBO4 CXCL12 VNN1 ZBTB25 PCBD1 SEPTIN1 PEX19 CCDC88A PPIL4 KLB CDK14 FAM241A RAI14 DPY19L3 TRIM5 MANEAL REP15 GPAM ABCA2 LEKR1 SRFBP1 SYTL3 HHIP LRRN3 C1QTNF3 ZRANB2 SPOCK1 ADTRP QRSL1 CD6 RAB27A PDXK MRGPRF SGMS1 ADGRL1 METRNL DKK2 SH3RF2 ADAMTSL1 ABCB11 F9 TLR3 SLC5A3 COX7B2 MUL1 CACNB3 STK32A SRL EHF UNC80 HRH1 GCNT1 CERS6 TAMALIN LRRC38 ZNF114 ZNF33B SRRM4 COL11A2 LGI4 TMEM176B DNAI3 ALDH5A1 ZWINT SGO2 EPB41L4B LONRF2 SPP1 L1CAM RELN HEY2 SIDT1 ABHD18 ACSM2B RIF1 NPC1 KCNC3 OR51E1

Column: mmc2.xlsx-Table_S16-Unnamed_7
Genes (363): PER3 LOXL4 CTSB PPIL4 SRP68 GK5 GEN1 TSNAXIP1 DELE1 NOVA1 RPL15 ZNF865 SLC5A3 BMPER L1CAM COL4A2 RELN PHKG1 CLCF1 ABTB3 RPL35 FRAS1 UROS PXMP2 BHLHE22 NPC1 VEGFD ACSM2B KIF5C GAS2L1 KLF11 ITGAM DDAH1 PER1 PADI2 DXO FOXD3 ADAMTS6 DDX4 KCNQ5 SATB2 LRRC30 TCF15 PITPNM1 IKZF3 BAG1 RCAN2 GPR174 GNG3 SRFBP1 SWI5 COL16A1 MRGPRF LRRN1 PLCH1 CDK14 TMEM176B C1QTNF3 KIF27 RIPOR3 XIRP1 EIF4EBP2 IFI16 TAL2 MOV10L1 ZNF566 COX15 CCN5 IL6R RAI14 ZDHHC23 HACD2 SNX4 AARD TNS1 PTRHD1 GCNT1 PRCP ARPP19 PRND DAPK2 GCSAML RAB27A SEPTIN1 TRPC1 ARID5B SYT15B RXFP2 CCDC198 LRRN3 ABCA2 FAM222A COL23A1 SIDT1 KLHL30 PEX19 KCNG4 ZBED3 REP15 KCNC3 CXCL12 NCALD XKR5 EHF PCBD1 ZBTB25 UGDH RBPJ DCTN5 KLB PTGR1 TMEM233 LYRM1 RPUSD3 GSTA2 GLG1 ACACB SHC2 CD99 HAS2 PTPN3 SEMA6B KDELR1 COL11A2 SLC6A19 GEM LEKR1 CERS6 ADSS2 ZRANB2 PLN FAIM2 RGS16 GBP5 SRRM4 MSRB1 METTL21C HEY2 AFF3 CNGA3 ETS2 ADAMTS3 CLGN IGSF9B FKBP14 CACNB3 PARS2 KLF10 ALDH6A1 FKBP5 LOXHD1 ULK1 ITGB8 CA3 GPA33 MEOX1 ABHD18 WDR83OS THOC7 TES CNTFR CSMD2 TRIM5 SLC26A2 PATL2 ZNF260 GRM4 ELOVL6 ALDH5A1 FBXO4 CRISPLD2 LIG4 ZC3H12A BMP1 ILDR2 SP140L LGI4 PRKAG3 TPPP2 MYL12B KLRB1 GALNT17 RBM43 SLC7A8 SAA2 CD82 CAB39L DKK2 CCDC88A PDXK GADD45B MASP1 VASH1 ZDHHC14 VNN1 FOXN2 SNX33 ADAMTSL5 PLA2G12A DYNC1I1 DOK6 CYP19A1 HRH1 EEF1A1 CITED2 HMMR DNAI3 IMMP2L PHOSPHO1 SGMS1 USH2A STK33 ROBO4 DSC2 SLCO5A1 NME4 ZNF33B SPON1 MICAL2 PIERCE1 EPHB4 TFCP2L1 IFT122 FMN1 MAPK4 FSD1L MANEAL KPNA5 ACVR1C LONRF2 RIMS2 NTRK3 GPR176 FSCN1 FAM241A ABCB11 MUSK TNFSF10 GINS1 SLC36A4 NOD2 DRAM1 BHMT2 TAFA3 PAQR5 ADGRL1 ABCB9 SGO2 B4GALNT2 F9 PTGFR PPM1K PNRC2 CLIC2 PDP2 DGKQ NTN1 KCND3 WWC1 AP5M1 ARRDC3 CD36 PPP1R3E PURA SH3RF2 MTURN PFKFB3 TUT4 ASAP1 MCF2L2 AMIGO3 ZBTB37 PYGO1 NKAIN3 GSTM2 STEAP3 ZNF19 IVD ERN1 FGF2 PPIE PDK4 TRIM63 SPOCK1 KCNJ2 ZNF385C EDN1 OXLD1 ENHO QRSL1 KCNA5 COLEC10 LRRC38 TCHH CCM2L EXOC6 TLR3 EPB41L4B CRYBG1 DPY19L3 ZNF114 CHRND NOX4 CRTAC1 SMPD1 COX7B2 SPP1 CD6 SIM1 CPAMD8 SYTL3 RIF1 NPDC1 PGBD5 SLC43A2 GLB1L2 SRL GPAM SLITRK2 UNC80 PCDHGA2 METRNL PRDM5 ZNF660 TLE1 GCNT4 AKIP1 ENTREP3 TTC23L HSPG2 CAPS2 ZWINT CYSLTR1 HR ASCC1 MCHR1 B3GALT1 GHDC EXPH5 ADTRP ALDH1A3 VGLL2 FAM13C GPC1 CD8A PIWIL1 SLC16A6 CD3G SLC39A2 HHIP TAMALIN RBM18 MYLK4 ZNF382 OR51E1 GIMAP4 MUL1 GPR35 KIRREL3 PLB1 CDKN1A SIM2 ERCC6
